Source: Rummagene, which extracts columns of genes from supplementary tables. Genes are given as human symbols even where the study used another organism, and not in the table's order.

Genes (24): BMP2, C5, CCL17, CCL22, CCL4, CD40LG, CSF3, CXCL1, CXCL10, CXCL11, CXCL13, CXCL2, CXCL9, CXCR2, IFNA2, IL13, IL15, IL17C, IL21, IL7, IL9, IL9R, LTA, TNFSF13B
Column: cells-13-02131.nxml-Table_1-Gene_ID

Genes (26): AKT1, CALD1, CAMK2N1, CDH1, CDH2, COL1A2, FGFBP1, FN1, FZD7, GNG11, GSK3B, IGFBP4, ITGAV, MMP2, MMP9, NOTCH1, RAC1, RGS2, SERPINE1, SNAI1, STAT3, TGFB1, VIM, WNT11, WNT5A, ZEB1
Column: cells-13-02131.nxml-Table_2-Gene_ID

Paper: PMC11674051
